Source: Rummagene, which extracts columns of genes from supplementary tables. Genes are given as human symbols even where the study used another organism, and not in the table's order.

Genes (15): FUS HNRNPA1 HNRNPAB HNRNPF HNRNPM HNRNPU HNRNPUL1 KHDRBS1 KHSRP PUM1 PUM2 RBMS2 RC3H1 SRSF11 TAF15
Column: nihms-2011892.nxml-Table_1-RBP

Paper: PMC11363058
